Source: Rummagene, which extracts columns of genes from supplementary tables. Genes are given as human symbols even where the study used another organism, and not in the table's order.

Genes (6): CFTR KCNK10 KCNK2 KCNK9 KCNQ1 KNG1
Column: cib-5-480.nxml--Inhibitory_effects_of_AMPK
Caption: An overview of the AMPK regulated ion channels reported to date is provided in **Table 1**  Table 1. Overview of ion channels affected by AMPK activation. Shown is a list of the ion channels reported to date to respond to AMPK activation. It is summarized how AMPK activation affects the individual ion channels and what the molecular background for the observed regulation isIon channelBKCaCFTRENaCKCa3.1Kir2.1Kir6.2Kv7.1TASK-3TREK-1TREK-2

Paper: PMC3502212
